Paper: PMC7295798
Source: Rummagene, which extracts columns of genes from supplementary tables. Genes are given as human symbols even where the study used another organism, and not in the table's order.

Column: 41419_2020_2668_MOESM2_ESM.docx-0-Gene
Caption: using TRI-Reagent (Sigma-Aldrich) according to the manufacturer’s instructions. To assess mRNA expression (Supplementary Table **S1**)  Supplementary Table S1
Genes (17): SST GAPDH HNF4A PDX1 POU5F1 NKX6-1 TGIF2 MAFA SOX17 CXCR4 FOXA2 NANOG SOX9 ONECUT1 GATA4 GCG NKX2-2
